Paper: PMC12254376 (part 2 of 2)
Source: Rummagene, which extracts columns of genes from supplementary tables. Genes are given as human symbols even where the study used another organism, and not in the table's order.

Column: 44321_2025_251_MOESM7_ESM.xlsx-CumulusGranulosaDKOvsTG-AMHb-Unnamed_5
Genes (57): ADORA2B, AK4, AMPD3, ANGPTL4, ATF3, B4GALNT2, BTG1, CA12, CAV1, CCN5, CCNG2, CDKN1B, CHST3, CITED2, CXCR4, DUSP1, EDN2, EGFR, ENO3, ERO1A, ERRFI1, ETS1, F3, FOSL2, GAPDHS, GCNT2, GPC4, HEXA, HK2, HMOX1, HS3ST1, JMJD6, KDELR3, KIF5A, KLF6, LARGE1, MAP3K1, NFIL3, NR3C1, P4HA2, PFKFB3, PFKP, PGM1, PIM1, PLAC8, PLAUR, PLIN2, PPFIA4, RORA, SCARB1, SDC3, SDC4, SLC37A4, TES, TGFBI, TNFAIP3, ZNF292

Column: 44321_2025_251_MOESM7_ESM.xlsx-CumulusGranulosaDKOvsTG-AMHb-Unnamed_6
Genes (32): ADGRL2, ADORA2B, ATP2B1, ATP2B4, ATXN1, CAV1, CDKN1B, COL11A1, COL5A2, DLC1, DLG1, DUSP1, F3, GJA1, GRK5, HAS2, INPP4B, INSIG1, ITGB3, MET, MMP16, MYC, NFKB1, NOTCH2, NR3C1, PHF3, PIK3CD, PPARG, PTGFR, RND3, SIPA1L1, TFPI

Column: 44321_2025_251_MOESM7_ESM.xlsx-CumulusGranulosaDKOvsTG-AMHb-Unnamed_7
Genes (71): ABLIM1, ACTN2, ACTN3, AGRN, AK1, APOD, CACNA1H, CAMK2B, CASQ1, CDH13, CFD, CHRNB1, CKB, CKM, CLU, COL15A1, COL1A1, COL3A1, COL6A3, CRYAB, DAPK2, DES, DTNA, EFS, EPHB3, ERBB3, FABP3, FGF2, FHL1, FOXO4, FXYD1, GABARAPL2, GJA5, GPX3, GSN, HBEGF, HRC, HSPB2, HSPB8, IGF1, IGFBP7, ITGB4, KCNH2, KIFC3, KLF5, LAMA2, LDB3, MAPK12, MB, MYH7, MYL4, MYOM1, NCAM1, NOTCH1, NQO1, PKIA, PPP1R3C, PRNP, PTGIS, SGCG, SOD3, SORBS3, SPDEF, SPEG, STC2, TAGLN, TCAP, TNNI2, TNNT1, TPM2, VIPR1

Column: 44321_2025_251_MOESM7_ESM.xlsx-CumulusGranulosaDKOvsTG-AMHb-Unnamed_8
Genes (32): ABCC4, AKAP12, ALDH1A3, ANKH, B4GALT1, CCND1, CCND3, DNAJB9, GSR, GUCY1A1, HMGCR, HPGD, HSD17B14, IQGAP2, KRT19, KRT8, LMAN1, MAK, MAP7, NKX3-1, PMEPA1, RAB4A, SEC24D, SELENOP, SORD, SPCS3, SPDEF, STK39, TMPRSS2, TPD52, UBE2I, XRCC5

Column: 44321_2025_251_MOESM7_ESM.xlsx-ControlvsPCOS-Cumulus_Human
Genes (104): ABCA1, ATP2B1, B4GALT1, BCL2A1, BCL3, BCL6, BIRC3, BMP2, BTG1, BTG2, BTG3, CCL2, CCL4, CCND1, CCNL1, CD44, CEBPD, CFLAR, CSF2, CXCL1, CXCL2, CXCL3, CXCL6, DENND5A, DNAJB4, DUSP1, DUSP4, EGR1, ETS2, FOS, FOSB, FOSL2, GFPT2, GPR183, HES1, ICAM1, ICOSLG, IER2, IER3, IL12B, IL15RA, IL18, IL1A, IL1B, IL6, JUN, JUNB, KDM6B, KLF10, KLF2, KLF4, KLF9, LAMB3, LIF, MAP3K8, MARCKS, MCL1, MSC, MXD1, MYC, NAMPT, NFAT5, NFE2L2, NFIL3, NFKB1, NFKB2, NFKBIA, NINJ1, NR4A1, NR4A2, OLR1, PANX1, PDLIM5, PFKFB3, PLEK, PLPP3, PTPRE, RHOB, RNF19B, SDC4, SERPINE1, SGK1, SIK1, SLC16A6, SLC2A3, SLC2A6, SMAD3, SOCS3, SQSTM1, STAT5A, TANK, TAP1, TGIF1, TLR2, TNC, TNF, TNFAIP2, TNFAIP3, TNFSF9, TNIP1, TRIP10, VEGFA, ZC3H12A, ZFP36

Column: 44321_2025_251_MOESM7_ESM.xlsx-ControlvsPCOS-Unnamed_1
Genes (115): ABCA1, ACVR2A, ADGRE1, ADM, ADORA2B, ADRM1, AHR, AQP9, ATP2B1, ATP2C1, BDKRB1, BTG2, C3AR1, C5AR1, CCL17, CCL2, CCL22, CCL7, CCR7, CD14, CD40, CD48, CD55, CD69, CD70, CD82, CDKN1A, CHST2, CX3CL1, CXCL6, CXCL8, CYBB, EBI3, EDN1, F3, FFAR2, FPR1, FZD5, GABBR1, GP1BA, GPR183, HAS2, HIF1A, HRH1, ICAM1, ICOSLG, IFITM1, IFNAR1, IL12B, IL15RA, IL18, IL18RAP, IL1A, IL1B, IL1R1, IL6, IL7R, INHBA, IRAK2, IRF7, ITGB8, KCNA3, KCNJ2, LAMP3, LCK, LCP2, LIF, LYN, MET, MMP14, MSR1, MXD1, MYC, NAMPT, NFKB1, NFKBIA, NOD2, OLR1, OSM, OSMR, P2RX4, P2RX7, P2RY2, PDE4B, PDPN, PIK3R5, PLAUR, PTAFR, PTGER2, PTGER4, PTPRE, RAF1, RASGRP1, RELA, RGS1, RGS16, RNF144B, ROS1, SCARF1, SELENOS, SELL, SEMA4D, SERPINE1, SLAMF1, SLC11A2, SLC7A2, TACR1, TAPBP, TLR1, TLR2, TNFRSF1B, TNFSF10, TNFSF15, TNFSF9, TPBG

Column: 44321_2025_251_MOESM7_ESM.xlsx-ControlvsPCOS-Unnamed_2
Genes (55): ABCC1, ACVR2A, ADD3, ADGRL2, ADORA2B, ATP2B1, ATP2C1, ATRN, ATXN1, BMPR1A, CAP2, CDC42BPA, CDK13, CDKN1B, CDON, CELF2, COL5A2, DUSP1, DYRK1A, EFEMP1, FYN, HAS2, ICA1, IRS1, LAMC1, LTBP1, MAGI2, MET, MGLL, MYC, NFKB1, NIPBL, NR3C1, NRP1, PDGFRB, PEX14, PHF3, PLCB4, PLPP3, PRKCA, PTEN, PTPRM, RXRA, SERPINE1, SFMBT1, SIPA1L1, SMAD3, SMAD7, SYNE1, TENT4A, TGFBR2, TJP1, VAV2, YTHDC1, ZMIZ1

Column: 44321_2025_251_MOESM7_ESM.xlsx-ControlvsPCOS-Unnamed_3
Genes (89): ABCE1, ACHE, ACVR2A, AKT1, APBB1, B2M, BCAT1, BCL3, BRCA1, C2, CCL2, CCL4, CCL7, CCR5, CD2, CD247, CD3D, CD3G, CD40, CD40LG, CD74, CD79A, CD8B, CRTAM, CSK, CTSS, CXCL13, DEGS1, EGFR, EIF3A, EIF3J, EIF4G3, ETS1, GALNT1, GBP2, HCLS1, HDAC9, HIF1A, HLA-A, HLA-DMA, HLA-DMB, HLA-DOA, HLA-E, ICAM1, ICOSLG, IGSF6, IL12B, IL12RB1, IL18, IL18RAP, IL1B, IL2RG, IL6, INHBA, IRF4, IRF7, ITGAL, ITGB2, JAK2, KLRD1, LCK, LCP2, LIF, LTB, LYN, MAP3K7, MAP4K1, MTIF2, NCR1, PRF1, PRKCB, PRKCG, PSMB10, PTPRC, SIT1, SOCS5, SPI1, STAT4, TAP1, TAPBP, TGFB1, TGFB2, THY1, TLR2, TLR6, TNF, TRAF2, UBE2D1, WARS1

Column: 44321_2025_251_MOESM7_ESM.xlsx-ControlvsPCOS-Unnamed_4
Genes (39): CBL, CCL7, CD14, CD44, CD9, CRLF2, CSF2, CSF2RB, CXCL1, CXCL13, CXCL3, EBI3, IL10RB, IL13RA1, IL15RA, IL17RB, IL1B, IL1R1, IL2RG, IL6, INHBE, JUN, LEPR, LTB, LTBR, MAP3K8, MYD88, OSMR, PDGFC, PIK3R5, PIM1, PTPN11, PTPN2, SOCS3, STAT3, TGFB1, TLR2, TNF, TNFRSF1B

Column: 44321_2025_251_MOESM7_ESM.xlsx-ControlvsPCOS-Unnamed_5
Genes (81): AKAP10, APOC1, BRPF3, C1R, C1S, C2, C3, C9, CASP7, CBLB, CD40LG, CDK5R1, CDKN2C, CFB, CFH, COL4A2, COX6A1, CTSC, CTSD, CTSO, CTSS, CXCL1, CYC1, DLD, DOCK4, DPP4, DUSP6, F8, FN1, FYN, GATA3, GNAI2, GNG2, GP1BA, GPD2, GPX4, GZMK, HSPA5, IDH3G, IL6, IRF2, IRF7, ITIH5, JAK2, KLKB1, LCK, LCP2, LGALS3, LRP1, LTA4H, LTF, LYN, ME1, MMP12, MMP14, NKIRAS1, OLR1, PDCD4, PDP1, PIK3CG, PIK3R5, PIM1, PLEK, PLG, PRCP, PREB, PREP, RAF1, RASGRP1, S100A13, SCP2, SERPINE1, SERPING1, SH2B3, SPOCK2, TIMP2, TNFAIP3, UQCR10, USP8, VCPIP1, ZFPM2

Column: 44321_2025_251_MOESM7_ESM.xlsx-ControlvsPCOS-Unnamed_6
Genes (85): ACKR3, ADM, ADORA2B, AMPD3, ANGPTL4, ANKZF1, ATP7A, B3GALT6, BNIP3L, BTG1, CCNG2, CDKN1B, CHST2, COL5A1, CXCR4, DCN, DTNA, DUSP1, EFNA3, EGFR, ENO1, ERRFI1, ETS1, EXT1, FAM162A, FBP1, FOS, FOSL2, GAPDHS, GCNT2, GPC4, GPI, HDLBP, HEXA, HK2, HSPA5, IER3, IL6, ISG20, JMJD6, JUN, KDM3A, KLHL24, LDHC, LOX, MAP3K1, MXI1, MYH9, NDRG1, NDST1, NDST2, NEDD4L, NFIL3, NOCT, NR3C1, P4HA1, PDK1, PDK3, PFKFB3, PGM2, PIM1, PLAC8, PLAUR, PPARGC1A, PPP1R3C, PRKCA, RORA, S100A4, SAP30, SDC4, SELENBP1, SERPINE1, SLC2A1, SLC2A3, SLC2A5, STC2, TGFB3, TIPARP, TMEM45A, TNFAIP3, TPST2, VEGFA, VHL, ZFP36, ZNF292

Column: 44321_2025_251_MOESM7_ESM.xlsx-ControlvsPCOS-Unnamed_7
Genes (50): ACTA1, ACTC1, ACTN2, ANKRD2, APLNR, BIN1, CAMK2B, CHRNB1, CKB, CKMT2, CLU, COX7A1, CRYAB, CSRP3, ENO3, ERBB3, FABP3, FDPS, FKBP1B, FST, GNAO1, HDAC5, HSPB2, IFRD1, ITGA7, KCNH2, LPIN1, MYH3, MYL4, MYL6B, MYLK, MYO1C, MYOM1, NOS1, OCEL1, PICK1, PPFIA4, PSEN2, PTP4A3, SCD, SCHIP1, SGCD, SIRT2, SLC6A8, SORBS3, SPHK1, TAGLN, TNNT3, TPM2, VIPR1

Column: 44321_2025_251_MOESM7_ESM.xlsx-ControlvsPCOS-Unnamed_8
Genes (37): ABHD2, ACSL3, AKAP12, ALDH1A3, CCND3, CDC14B, DBI, DHCR24, ELL2, ELOVL5, FADS1, FKBP5, GNAI3, GPD1L, H1-0, HMGCR, HMGCS1, HSD17B14, IDI1, INSIG1, KLK2, KLK3, KRT19, MAK, MERTK, MYL12A, NKX3-1, PMEPA1, RAB4A, RPS6KA3, RRP12, SAT1, SCD, SRP19, STK39, UAP1, ZBTB10

Column: 44321_2025_251_MOESM7_ESM.xlsx-IntersectionUP-88_elements_included_exclusively_in_DKO-CW
Genes (88): ACVR1B, ACVRL1, ANXA2, APOA4, BEST1, BIRC2, CALCRL, CCN1, CCN2, CCRL2, CD83, CLCF1, CP, CR1, CSF1, CTSB, CXCL11, CXCR3, DDAH1, DGKG, DGKH, DOCK9, EFNA1, EIF2AK2, ELF4, ERBB2, F2, FBLN5, FJX1, FLNA, GAPDH, GCA, GCK, GCNT1, GPC1, HAS1, HK1, HPN, ID2, IDS, IFIH1, IGFBP5, IL18R1, IL27RA, IL2RA, IL2RB, IL6ST, IRF1, ITK, KCNIP3, KIF1B, KIT, KLK1, LDHA, MAFF, MAP2K5, MAPK14, MMP13, MMP8, NLRP3, PAM, PFKL, PGAM2, PGK1, PIAS3, PKP1, PRDM2, PRDM4, PRKCE, PROK2, PTGIR, RBPJ, RBPMS, RIGI, RTP4, SCN1B, SERPINA1, SLC31A2, SLC4A4, SPHK1, STC1, TGM2, TIMP1, TLR3, TMPRSS6, TNFRSF21, TPI1, VLDLR

Column: 44321_2025_251_MOESM7_ESM.xlsx-IntersectionUP-79_common_elements_in_DKO-CW_and_DKO-AMHb
Genes (79): A2M, AK4, ANXA5, ATP2B4, CA12, CASP1, CCL5, CCN5, CD36, CD4, CD96, CFP, CHST3, CMKLR1, CR2, CSF3R, CTSH, CXCR6, DCBLD2, DLC1, DLG1, DUSP2, DYRK2, EHD1, EREG, F5, FAS, FCER1G, FGR, GNGT2, GZMA, GZMB, HMOX1, IL10, IL10RA, IL12A, IL15, IL16, IL4, IL4R, INPP4B, ITGAM, ITGB3, ITIH1, KDELR3, LARGE1, LIPA, LTA, LY75, MEFV, NME1, NOS2, NOTCH2, P4HA2, PFKP, PGM1, PIK3CD, PLA2G7, PLAU, PLIN2, PPFIA4, PTGFR, PTPN6, PVR, RELB, RHOG, RND3, S100A9, SAT1, SLC28A2, SRGN, ST8SIA4, STAB1, TGFBI, TNFAIP8, TRAF1, TRAT1, WAS, ZBTB10

Column: 44321_2025_251_MOESM7_ESM.xlsx-IntersectionUP-58_elements_included_exclusively_in_DKO-AMHb
Genes (58): ADAM9, AREG, ATF3, B4GALNT2, B4GALT5, BAK1, C1QA, C1QC, CARTPT, CAV1, CCR1, CCR2, CD1D, CD28, CD38, CD80, CITED2, COL11A1, DOCK10, EDN2, EMP3, ENO3, ERO1A, FDX1, FOSL1, FYB1, GJA1, GLMN, GNA15, GRK5, HS3ST1, IL23A, INSIG1, IRF8, KIF5A, KLF6, KYNU, LY86, MMP16, MMP9, NCF4, PCDH7, PCLO, PHEX, PLK2, PPARG, PTX3, RIPK2, SCARB1, SDC3, SERPINB2, SERPINB8, SLC37A4, TES, TFPI, TUBB2A, USP14, USP15

Column: 44321_2025_251_MOESM7_ESM.xlsx-IntersectionUP-75_common_elements_in_DKO-CW_and_PCOS
Genes (75): ABCC1, ACKR3, AKAP10, ATRN, BDKRB1, BMP2, C2, C3, CD40, CD82, CDON, CELF2, COL4A2, DPP4, DTNA, EDN1, EFEMP1, ETS2, FBP1, FZD5, GABBR1, GATA3, GBP2, GP1BA, GZMK, HDAC9, IFITM1, IL13RA1, IL15RA, IL6, IRF7, IRS1, ITGAL, KCNJ2, KLRD1, LAMC1, LEPR, LTBP1, LTF, ME1, NCR1, NDRG1, NFKB2, OSMR, PDGFRB, PDK1, PIK3CG, PLG, PPARGC1A, PPP1R3C, PREP, PRKCA, PSMB10, PTGER4, PTPRM, RNF144B, SH2B3, SIT1, SLC11A2, SLC2A1, SLC2A5, SMAD3, SOCS5, SPOCK2, SQSTM1, STC2, SYNE1, TACR1, THY1, TMEM45A, TNF, TNFSF15, TRAF2, VAV2, ZFPM2

Column: 44321_2025_251_MOESM7_ESM.xlsx-IntersectionUP-91_common_elements_in_DKO-CW_DKO-AMHb_and_PCOS
Genes (91): ABCA1, ADGRE1, ADGRL2, ADORA2B, AMPD3, AQP9, B2M, BCL2A1, BCL3, C5AR1, CBLB, CCL4, CCR5, CD247, CD44, CSF2, CTSC, CTSD, CXCR4, CYBB, DEGS1, DUSP1, EBI3, EGFR, FN1, FOSL2, FPR1, GAPDHS, GCNT2, GNG2, HCLS1, HIF1A, HK2, HLA-DMB, HLA-DOA, ICAM1, IGSF6, IL18, IL18RAP, IL1B, IL2RG, IL7R, ITGB2, LCK, LCP2, LGALS3, LTB, LYN, MAP3K1, MAP3K8, MCL1, MMP12, NAMPT, NFIL3, NFKB1, NOD2, NR3C1, P2RX4, P2RY2, PDE4B, PDP1, PFKFB3, PIK3R5, PIM1, PLEK, PRKCG, PTAFR, PTPRC, RASGRP1, RGS1, RGS16, RORA, SDC4, SELL, SEMA4D, SIPA1L1, SLAMF1, SLC2A6, SOCS3, STAT4, TANK, TAP1, TLR1, TLR2, TLR6, TNC, TNFAIP3, TNFRSF1B, TNFSF9, VCPIP1, ZNF292

Column: 44321_2025_251_MOESM7_ESM.xlsx-IntersectionUP-56_common_elements_in_DKO-AMHb_and_PCOS
Genes (56): ANGPTL4, ATP2B1, ATXN1, BTG1, C3AR1, CCNG2, CCNL1, CCR7, CD2, CD3G, CD48, CD69, CD74, CD79A, CDKN1B, CFB, COL5A2, CRLF2, CRTAM, CSF2RB, CSK, CTSS, CXCL13, EIF3J, ERRFI1, ETS1, F3, FYN, GPC4, GPD2, GPR183, HAS2, HEXA, HLA-DMA, JMJD6, KCNA3, LRP1, LTA4H, MAP4K1, MET, MSR1, MYC, NFKBIA, NINJ1, NR4A1, PHF3, PLAC8, PLAUR, PRCP, PRKCB, RNF19B, SCARF1, SGK1, SPI1, STAT5A, ZC3H12A

Column: 44321_2025_251_MOESM7_ESM.xlsx-IntersectionUP-215_elements_included_exclusively_in_PCOS
Genes (215): ABCE1, ACHE, ACVR2A, ADD3, ADM, ADRM1, AHR, AKT1, ANKZF1, APBB1, APOC1, ATP2C1, ATP7A, B3GALT6, B4GALT1, BCAT1, BCL6, BIRC3, BMPR1A, BNIP3L, BRCA1, BRPF3, BTG2, BTG3, C1R, C1S, C9, CAP2, CASP7, CBL, CCL17, CCL2, CCL22, CCL7, CCND1, CD14, CD3D, CD40LG, CD55, CD70, CD8B, CD9, CDC42BPA, CDK13, CDK5R1, CDKN1A, CDKN2C, CEBPD, CFH, CFLAR, CHST2, COL5A1, COX6A1, CTSO, CX3CL1, CXCL1, CXCL2, CXCL3, CXCL6, CXCL8, CYC1, DCN, DENND5A, DLD, DNAJB4, DOCK4, DUSP4, DUSP6, DYRK1A, EFNA3, EGR1, EIF3A, EIF4G3, ENO1, EXT1, F8, FAM162A, FFAR2, FOS, FOSB, GALNT1, GFPT2, GNAI2, GPI, GPX4, HDLBP, HES1, HLA-A, HLA-E, HRH1, HSPA5, ICA1, ICOSLG, IDH3G, IER2, IER3, IFNAR1, IL10RB, IL12B, IL12RB1, IL17RB, IL1A, IL1R1, INHBA, INHBE, IRAK2, IRF2, IRF4, ISG20, ITGB8, ITIH5, JAK2, JUN, JUNB, KDM3A, KDM6B, KLF10, KLF2, KLF4, KLF9, KLHL24, KLKB1, LAMB3, LAMP3, LDHC, LIF, LOX, LTBR, MAGI2, MAP3K7, MARCKS, MGLL, MMP14, MSC, MTIF2, MXD1, MXI1, MYD88, MYH9, NDST1, NDST2, NEDD4L, NFAT5, NFE2L2, NIPBL, NKIRAS1, NOCT, NR4A2, NRP1, OLR1, OSM, P2RX7, P4HA1, PANX1, PDCD4, PDGFC, PDK3, PDLIM5, PDPN, PEX14, PGM2, PLCB4, PLPP3, PREB, PRF1, PTEN, PTGER2, PTPN11, PTPN2, PTPRE, RAF1, RELA, RHOB, ROS1, RXRA, S100A13, S100A4, SAP30, SCP2, SELENBP1, SELENOS, SERPINE1, SERPING1, SFMBT1, SIK1, SLC16A6, SLC2A3, SLC7A2, SMAD7, STAT3, TAPBP, TENT4A, TGFB1, TGFB2, TGFB3, TGFBR2, TGIF1, TIMP2, TIPARP, TJP1, TNFAIP2, TNFSF10, TNIP1, TPBG, TPST2, TRIP10, UBE2D1, UQCR10, USP8, VEGFA, VHL, WARS1, YTHDC1, ZFP36, ZMIZ1

Column: 44321_2025_251_MOESM7_ESM.xlsx-IntersectionDOWN-19_elements_included_exclusively_in_DKOvsCW
Genes (19): ADRM1, AGL, BAG1, BMPR1B, CAMKK2, CDKN1A, ITGAV, MAF, MEF2A, MYL11, MYOZ1, SH2B1, SH3BGR, SPARC, SSPN, TMEM50A, TPD52L1, TSC22D1, ZMIZ1

Column: 44321_2025_251_MOESM7_ESM.xlsx-IntersectionDOWN-27_common_elements_in_DKOvsCW_and_DKOvsAMHb
Genes (27): ABLIM1, ACTN3, AK1, ANKH, APOD, B4GALT1, COL15A1, COL3A1, EFS, FGF2, FOXO4, GABARAPL2, GJA5, GPX3, HPGD, HRC, IGF1, KRT8, LDB3, LMAN1, MAP7, NQO1, PTGIS, SPCS3, TCAP, TNNT1, UBE2I

Column: 44321_2025_251_MOESM7_ESM.xlsx-IntersectionDOWN-48_elements_included_exclusively_in_DKOvsAMHb
Genes (48): ABCC4, AGRN, CACNA1H, CASQ1, CCND1, CDH13, CFD, CKM, COL1A1, COL6A3, DAPK2, DES, DNAJB9, DTNA, EPHB3, FHL1, FXYD1, GSN, GSR, GUCY1A1, HBEGF, HSPB8, IGFBP7, IQGAP2, ITGB4, KIFC3, KLF5, LAMA2, MAPK12, MB, MYH7, NCAM1, NOTCH1, PKIA, PPP1R3C, PRNP, SEC24D, SELENOP, SGCG, SOD3, SORD, SPDEF, SPEG, STC2, TMPRSS2, TNNI2, TPD52, XRCC5

Column: 44321_2025_251_MOESM7_ESM.xlsx-IntersectionDOWN-11_common_elements_in_DKOvsCW_and_PCOS
Genes (11): ACSL3, BIN1, COX7A1, DBI, ELL2, FST, HDAC5, OCEL1, SCD, SRP19, UAP1

Column: 44321_2025_251_MOESM7_ESM.xlsx-IntersectionDOWN-5_common_elements_in_DKOvsCW_DKOvsAMHb_and_PCOS
Genes (5): CCND3, CHRNB1, CLU, FABP3, PMEPA1

Column: 44321_2025_251_MOESM7_ESM.xlsx-IntersectionDOWN-22_common_elements_in_DKOvsAMHb_and_PCOS
Genes (22): ACTN2, AKAP12, ALDH1A3, CAMK2B, CKB, CRYAB, ERBB3, HMGCR, HSD17B14, HSPB2, KCNH2, KRT19, MAK, MYL4, MYOM1, NKX3-1, RAB4A, SORBS3, STK39, TAGLN, TPM2, VIPR1

Column: 44321_2025_251_MOESM7_ESM.xlsx-IntersectionDOWN-48_elements_included_exclusively_in_PCOS
Genes (48): ABHD2, ACTA1, ACTC1, ANKRD2, APLNR, CDC14B, CKMT2, CSRP3, DHCR24, ELOVL5, ENO3, FADS1, FDPS, FKBP1B, FKBP5, GNAI3, GNAO1, GPD1L, H1-0, HMGCS1, IDI1, IFRD1, INSIG1, ITGA7, KLK2, KLK3, LPIN1, MERTK, MYH3, MYL12A, MYL6B, MYLK, MYO1C, NOS1, PICK1, PPFIA4, PSEN2, PTP4A3, RPS6KA3, RRP12, SAT1, SCHIP1, SGCD, SIRT2, SLC6A8, SPHK1, TNNT3, ZBTB10

Column: 44321_2025_251_MOESM7_ESM.xlsx-HPSsignature-96DEGs-PIM1
Genes (95): ABCA1, ADGRE1, ADGRL2, ADORA2B, AMPD3, AQP9, B2M, BCL2A1, BCL3, C5AR1, CBLB, CCL4, CCND3, CCR5, CD247, CD44, CHRNB1, CLU, CSF2, CTSC, CTSD, CXCR4, CYBB, DEGS1, DUSP1, EBI3, EGFR, FABP3, FN1, FOSL2, FPR1, GAPDHS, GCNT2, GNG2, HCLS1, HIF1A, HK2, HLA-DMB, HLA-DOA, ICAM1, IGSF6, IL18, IL18RAP, IL1B, IL2RG, IL7R, ITGB2, LCK, LCP2, LGALS3, LTB, LYN, MAP3K1, MAP3K8, MCL1, MMP12, NAMPT, NFIL3, NFKB1, NOD2, NR3C1, P2RX4, P2RY2, PDE4B, PDP1, PFKFB3, PIK3R5, PLEK, PMEPA1, PRKCG, PTAFR, PTPRC, RASGRP1, RGS1, RGS16, RORA, SDC4, SELL, SEMA4D, SIPA1L1, SLAMF1, SLC2A6, SOCS3, STAT4, TANK, TAP1, TLR1, TLR2, TLR6, TNC, TNFAIP3, TNFRSF1B, TNFSF9, VCPIP1, ZNF292
